Paper: PMC12008356
Gene lists read by software from the paper's tables and supplementary files (Rummagene). Names were converted to human gene symbols, whatever the organism studied; row order is not kept.

Column: APJCP-25-4201.nxml-Table_2-Unnamed_0
Genes (20): GPR68 LCNL1 IL36R CATSPER1 AIPL1 MYBPH GPR157 GPR61 HCRTR1 FCN3 SLC5A5 SYTL1 GPR162 CPLX3 LRRC71 EPS8L1 TMEM255B IGFBP1 FCMR CFAP45

Column: APJCP-25-4201.nxml-Table_3-Candidate_genes
Genes (18): ABR LCNL1 CPLX3 DIRAS1 OPRL1 GRK3 TP53TG5 PPIAL4C OR13J1 LOXHD1 KCNAB1 RAPGEF5 PPM1E CMTM4 LRRTM2 SYNGAP1 KIF5A GPR162
